Paper: PMC4243086
Source: Rummagene, which extracts columns of genes from supplementary tables. Genes are given as human symbols even where the study used another organism, and not in the table's order.

Column: 1471-2105-15-S12-S6.nxml--GENE_SYMBOL
Caption: is differential methylated in the cancer samples vs. the normal samples. For this mapping, 1**7**  Differential rate of normal and patient samples for 22 breast cancer related genesRECKSFRP2ITRUGT3A1ACADLUAP1L1HSD17B12IMPACTIL6PLATNCLFESPLAURALKIRF7RARAACG2AXLZNF264DAB2IPFZD9SRC
Genes (17): COX6B1 TAAR6 SFTPD CDC5L AKR1C4 NAGLU CRYAB PHTF2 OR5M11 PIH1D2 GRIP2 PTPN12 BCL3 TAAR8 RSBN1L APOC2 HSD17B1

Column: 1471-2105-15-S12-S6.nxml--Gene_Name
Genes (21): UGT3A1 ALK FES ZNF264 PLAT AXL IRF7 PLAUR UAP1L1 RARA IL6 DAB2IP FZD9 ACADL HSD17B12 SFRP2 IMPACT RECK NUCLEOLIN SRC GPR180

Column: 1471-2105-15-S12-S6-S1.xlsx-Sheet1-Gene_Symbol
Caption: is differential methylated in the cancer samples vs. the normal samples. For this mapping, **1**  Additional File 1List of significantly differentially methylated genes reported by BIMMER. Differential methylation rates and methylation status are also provided  Click here for file
Genes (281): H1-6 DCUN1D3 ANXA11 PPP1R14C C16orf54 CAMP PTPN18 TIMM29 GATD3 RPL24 BAHCC1 YPEL1 GPR137 NCOA3 APOOL GDF10 STT3B REG4 SLC16A9 PROM1 ZNF672 VMA22 RBP3 KCNK12 BCL3 COL4A5 TCEAL3 TSFM H1-2 CYB5D1 HTR1E ZNF420 ANKMY2 RFPL4B AQP11 MRPS25 LYRM4 STAP1 OR52L1 CLU DZIP3 OR2A2 OR5M11 PIGW PER1 PHTF2 TTC21B XAGE5 AGO4 KCNK9 NAGLU MACF1 PDGFRL IL2RB TSPAN15 TUBA3C COASY TOR3A SPATA2L RSBN1L PDIA6 NFE2L3 SRPK2 ATP6V1B2 HS3ST3A1 VNN2 ABCB5 HBZ AP1S1 NUDT21 PSMD1 FAM24A SMPDL3B ZC3H10 TMEM88 CCDC42 PSMD14 STK36 MTURN CCL26 PARP1 COX8A PFDN2 ZSWIM8 CRIP3 EN2 EPM2AIP1 EFCC1 IGF2R PSME2 ARHGAP15 ORAI1 BCAS4 JAGN1 ALK HMHB1 ZCCHC4 PIH1D2 RPE RNF130 ZNHIT3 CCNJ LRRC19 IMPG1 PLXNC1 PNLIPRP2 CFAP157 SLC22A1 COX6B1 IFNW1 CYC1 ZNF398 RNASEH2C HDDC3 GPR173 USP5 GABRR2 APOC2 ADAMTS3 CDX4 DNAJC17 LXN GPR26 ASH2L ASNSD1 CDC5L SSC4D TLX1 GIMAP1 UCN3 NHLH1 LRRFIP2 TTC16 RIPK4 STK16 SCGB1C1 ZNF79 BAG4 SERINC3 EBF3 IFNG HSD17B1 MFAP1 FAM241B OR6S1 FSD1 CYP11B2 ECHS1 RAB9A JADE2 STK17A NUCKS1 TAAR8 CAPRIN2 HMX2 PDCD2L CCL23 ZNF654 ARHGDIG RAB11A RHOD CSH2 ABCC2 ZNF141 GRIP2 WSCD1 LRRC56 MYF6 CLMB CFAP100 GPR174 ZBTB6 SUSD2 HBM PLEKHA8 ULBP1 EBI3 TTLL2 PDGFB UFC1 UBR1 RPL12 TBC1D9B CEP126 VPREB3 YPEL3 COL9A1 INPP1 ZBTB26 SATB2 STEAP1 NMUR1 PNMT SCN1A ZNF383 OR5L1 SFTPD OR2A12 TWF2 DDX43 OTX2 GAA MED31 LRSAM1 TRIP4 LMAN2 TCHP OAS2 DLAT IL17A F13A1 CRYAB WDFY1 ZNF804B SPAST CENPT PTPN12 RAB29 FAM222A CYP11B1 RPS6KA2 WTAP MRPS17 GPR156 KCTD16 SSX2 FUOM MTRF1 WDR75 SLC18B1 DDX18 CDYL2 ACTL6B RAB6C PALM EHHADH SUPV3L1 CNNM1 NFKBIE RGPD4 LYPLA2 PRR14 AKR1C4 ZNF117 TFAP2B CARD14 CCDC81 ITGAV RGS8 HSP90AB1 CHST13 MRPL28 CD1A GNG13 STEAP2 CCL24 STXBP1 ZNF257 GSTA5 PALM2AKAP2 ENPP1 IL26 ACKR1 IGSF5 THRSP C1QBP H4C4 SSNA1 CALM2 SPATA33 NECTIN2 TTLL3 PLAA ZNF16 SAMD3 GDF2 ACADSB TAAR6 NME6 MISP DCP1B
